Source: Rummagene, which extracts columns of genes from supplementary tables. Genes are given as human symbols even where the study used another organism, and not in the table's order.

Genes (6): RBBP5, WDR82, WDR5, DPY30, PAXIP1, KDM6A
Column: LSA-2021-01140_TableS2.xlsx-Table_S2-Unnamed_3

Paper: PMC8675910
